Paper: PMC5482652
Source: Rummagene, which extracts columns of genes from supplementary tables. Genes are given as human symbols even where the study used another organism, and not in the table's order.

Column: oncotarget-08-36246-s002.xlsx-Tabelle1-Gene
Caption: highlighted in the volcano plot (Figure 7A) and are further listed in the supplements (**Supplementary File 4**)
Genes (385): AADAT, ABCC4, ACBD7, ACOXL, ADH6, AGMAT, AGMO, AKR1C4, AKR7A3, AKR7L, ALDH1L1, ALDH3A1, ALDOC, ALG5, AMIGO2, ANKRD50, ANKS4B, ANKS6, ANTXR2, AOC1, APOBEC1, AQP5, ARL15, ARSL, ASPHD1, ATOH1, ATP10B, ATP11C, ATP1B1, AZGP1, B3GLCT, BAAT, BAIAP2L2, BCAM, BCO1, BDH2, BDNF, BRCA2, CA2, CA9, CAB39L, CACNG4, CACNG6, CAMK2N1, CAP2, CAPN5, CBLC, CCN2, CCNG2, CD200, CD68, CD83, CD99L2, CDA, CDH17, CDH3, CDK8, CEACAM18, CEACAM5, CEACAM6, CEMIP, CENPV, CGREF1, CHPT1, CKAP4, CKB, CLDN1, CLIP2, CLYBL, CNKSR3, COL27A1, CPAP, CRPPA, CXCL16, CXCL8, CXCR4, DCBLD2, DDC, DEPDC7, DEPTOR, DGAT2, DIP2C, DKK1, DLL4, DMKN, DNAJC22, DNM3, DNPH1, DOCK4, DOCK9, DPP4, EFNA2, EFNB2, EGLN1, EPHB3, EPS8L3, ERLN, ERMP1, ETHE1, EXOSC8, F2R, F2RL2, F5, FA2H, FAM114A1, FAM53B, FGFR3, FGFR4, FOS, FOXA2, FREM2, FRY, FSIP1, FUOM, FXYD3, GAB2, GALNT12, GALNT8, GGT6, GJB1, GJB2, GJB6, GMDS, GNAI1, GPA33, GPR35, GRAMD1B, GRK3, GRK5, GSTA2, GTF3A, GULP1, H2AC14, H2AC25, HDHD3, HECTD2, HEPACAM2, HEPH, HGD, HID1, HKDC1, HMGN3, HNF1A, HNF4A, HOMER2, HOXD13, HPDL, HSPH1, IDH2, IGFL4, IHH, IKZF2, IL17RE, IL22RA1, IL2RG, IL4R, IMPA2, INS, INSIG1, INSR, IRF8, ISL1, ITGA2, ITGB6, ITPRIPL2, JAG1, JPH1, KCNE3, KCNJ3, KCTD15, KIF12, KLF11, KLF4, KLHL3, KLK11, KLK12, L3MBTL3, LATS2, LGALS2, LGR5, LIPG, LNX2, LRP1, LRRC26, LRRC8C, LURAP1L, LYPD6, LYPD6B, MAP3K1, MAPRE2, MATCAP2, MBNL2, MEIS2, MELTF, MEP1A, MGP, MICU2, MINDY2, MLLT11, MMP24, MOB3B, MOGAT3, MPHOSPH8, MPP7, MRAP2, MT1G, MTARC1, MTIF3, MTMR6, MUC13, MUC3A, MUC5AC, MVP, MYCL, MYOM3, MYORG, MYRF, N4BP2L2, NAMPT, NEB, NEBL, NEUROG3, NFAT5, NLRP3, NMU, NMUR2, NNMT, NOX1, NPNT, NREP, NUP58, ODF2L, OR2L8, PADI2, PAK1, PAN3, PARP4, PDGFC, PDS5B, PDZK1IP1, PGM2L1, PHGR1, PIGZ, PIK3AP1, PIP5K1B, PITX2, PKDCC, PLAAT3, PLAG1, PLAUR, PLBD1, PLCH1, PLD1, PLEKHG1, PLEKHH1, PLLP, PLSCR4, PNKD, POGLUT3, POLR1D, PON1, PON3, POU2AF3, PPP1R1B, PPP2R3A, PROM1, PRR15L, PRSS12, PSPC1, PTGS1, PTPN13, PTPRM, PTPRO, RAB32, RAB8B, RAP1GAP, RAPGEFL1, RASA1, RBMS1, REG4, REN, RGCC, RHBDL2, RHOBTB1, RIN2, RNF125, RNF141, RNF157, RNF19B, RNF6, ROR1, RPL21, RTKN2, S100A4, SERPINB3, SERPINE2, SEZ6L2, SGK1, SGSH, SH3GL2, SH3PXD2A, SH3RF2, SHROOM4, SIDT1, SIPA1L1, SIPA1L2, SKA3, SLC22A3, SLC25A4, SLC2A12, SLC39A8, SLC43A1, SLC51B, SLC5A1, SLC60A1, SLC67A1, SLC7A1, SLC9A7, SLC9B2, SLCO1B3, SMAD4, SOAT1, SP6, SPAG1, SPIRE1, SPIRE2, SPTLC3, SQOR, STOX1, STXBP1, SUPT20H, SYT13, TANC2, TAS2R10, TBPL1, TBXAS1, TCAF2, TCEAL9, TENM3, TEX35, TFAP2C, TGFBR3, TLR4, TMEM150B, TMEM52, TMEM54, TMPRSS2, TMT1B, TNFRSF11A, TNFSF10, TNIK, TOMM40L, TOX2, TP53I11, TPM1, TPM2, TREML2, TSPAN12, TSPAN3, TSPAN33, TTC7B, TTLL7, UAP1L1, UBL3, UCHL3, ULBP2, USH1C, USP12, USP13, USPL1, VGLL3, VIL1, VNN1, WNK2, WNK4, WNT11, XPO4, ZBTB7C, ZDHHC20, ZHX2, ZMYM2, ZMYM5, ZNF385A, ZNF503, ZNF618
